Paper: PMC11508316
Gene lists read by software from the paper's tables and supplementary files (Rummagene). Names were converted to human gene symbols, whatever the organism studied; row order is not kept.

Column: ijms-25-11239.nxml-Table_1-Gene
Genes (12): ATM, BRCA1, BRCA2, H2AX, MLH1, MRE11, MSH2, MSH6, PALB2, PMS2, RAD52, TP53
